Source: Rummagene, which extracts columns of genes from supplementary tables. Genes are given as human symbols even where the study used another organism, and not in the table's order.

Genes (88): ACSS1, AKR1C3, ARHGEF37, ASCC2, ATXN7L3B, B3GALT5, BRPF3, BTN3A1, BTN3A2, CAB39L, CCL28, CDIPT, CEP41, CEP68, CHSY1, CLU, CREBL2, CSF2RA, CTDSP1, DNAJB2, DTNB, DUSP23, EHF, EI24, EIF4EBP2, ELP3, EPB41L1, ESR1, ETV6, EVA1B, FAM120B, FBXO9, FLOT2, FOXN3, FTO, GABRP, GNPTAB, GPAT4, ITPR2, KCTD14, KLHDC3, LPGAT1, LRG1, MED24, MESP1, MEST, MPZL1, MXI1, NCCRP1, NFIX, NTN4, PABPC1, PDCD4, PIK3R1, PIK3R3, PITPNA, PKP4, PLXDC2, PODXL, PPP1R1B, RAB15, RGCC, RILPL2, RIN2, SFRP1, SH3BGRL2, SLC2A9, SLC35A4, SLC44A2, SMARCD2, SMIM7, SPTLC2, SUDS3, TCEA3, TGFBR2, THRA, TMT1A, TNFSF10, VAMP8, VAV3, VTCN1, VTI1B, VWA8, WBP1L, ZBTB44, ZDHHC2, ZNF106, ZNF33B
Column: pnas.2121720119.sd06.xlsx-KRT_High_Lactocytes_2-Supplemental_Dataset_6

Genes (864): AARS1, ABCD3, ABCE1, ACAD9, ACADM, ACAT2, ACP1, ACTL6A, ADAT1, ADSL, AGGF1, AHCY, AHSA1, AIMP2, AK2, AK3, AKT1, AMD1, ANAPC11, ANAPC15, ANAPC5, ANAPC7, ANP32A, ANP32B, ANP32E, ANXA5, AP2A1, AP2M1, AP2S1, AP3M1, APEH, APRT, ARL2, ARL5A, ARL6IP1, ARMC1, ARPC5, ARPC5L, ARPP19, ASH2L, ASRGL1, ATAD2, ATAD3A, ATG3, ATIC, ATP5F1D, ATP5IF1, ATP5MC1, ATP5MC3, ATPAF1, AURKAIP1, BAG5, BAZ1B, BDH1, BEX3, BIRC5, BLMH, BOLA3, BRCA1, BRCA2, BRCC3, BRD7, BRI3BP, BUB1, BUB1B, BUB3, BZW2, C1QBP, C5orf24, CACYBP, CALM2, CALM3, CAND1, CAPZA1, CARS2, CASP6, CASP7, CBFB, CBR1, CBX1, CBX3, CBX5, CCAR1, CCDC34, CCNA2, CCNB1, CCND3, CCT2, CCT3, CCT4, CCT5, CCT6A, CCT7, CCT8, CDC123, CDC20, CDC27, CDC6, CDCA5, CDCA7L, CDK1, CDK2, CDK4, CDK5RAP2, CDKN3, CDT1, CENPF, CENPM, CENPN, CENPU, CEP55, CEP57, CEP78, CFL1, CHAF1A, CHCHD1, CHD1L, CHEK1, CHMP1A, CHUK, CIAO2A, CIAO2B, CISD3, CKAP2, CKAP4, CKAP5, CKLF, CKS2, CLOCK, CLPP, CLUH, CMAS, CMC2, CMSS1, CNOT1, CNOT10, CNP, COA4, COG4, COMMD4, COMT, COPRS, COPS3, COPS6, COQ4, COQ9, COX5A, COX8A, CPSF2, CPSF3, CPSF6, CRABP1, CS, CSE1L, CSNK2B, CSTF3, CTCF, CTDSPL, CTDSPL2, CTNNAL1, CTPS1, CTR9, CUL2, CYB5B, CYC1, CYCS, DAZAP1, DCAF12, DCAF7, DCP2, DCTN3, DCTPP1, DCX, DDB2, DDT, DDX23, DDX39A, DDX46, DDX54, DEK, DENR, DERA, DESI1, DGCR6L, DHFR, DHTKD1, DHX15, DHX30, DHX9, DIAPH3, DIS3L, DKC1, DLAT, DNAJA3, DNAJC8, DNAJC9, DNM1L, DNMT1, DPM2, DPY30, DTL, DTYMK, DUT, DYNC2I2, DYNLT1, E2F1, EBNA1BP2, ECHS1, ECI1, ECT2, EFHD1, EFTUD2, EIF2AK2, EIF2S1, EIF3B, EIF4A3, EIF5A, ELAVL1, ELOC, EMD, EML4, ENO1, ENOPH1, ERH, ERI1, ESCO2, ETFB, EWSR1, EXOC5, EXOSC10, EXOSC8, EZH2, FAF1, FAM111A, FAM111B, FANCD2, FANCI, FARSA, FARSB, FBL, FBXO21, FDPS, FEN1, FH, FIBP, FKBP3, FOXM1, FUBP1, FUS, G3BP1, G3BP2, GALK1, GAPDH, GAPVD1, GART, GCHFR, GGCT, GINS2, GINS4, GLO1, GLRX5, GMNN, GMPS, GNB4, GNL3, GNPNAT1, GOT1, GOT2, GPAA1, GPN3, GRK6, GSTO1, GTF2A1, GTF2A2, GTF3C5, GTPBP4, GUCD1, H2AX, H2AZ1, H2AZ2, H4C3, HACD3, HADH, HAGH, HAT1, HBS1L, HCFC1, HDAC1, HDAC2, HDDC2, HDGF, HELLS, HINT1, HINT2, HIP1, HIRIP3, HLTF, HMCES, HMG20B, HMGB1, HMGB2, HMGB3, HMGN1, HMGN2, HMGN3, HMMR, HNRNPA1, HNRNPA2B1, HNRNPA3, HNRNPAB, HNRNPD, HNRNPF, HNRNPH1, HNRNPH3, HNRNPM, HNRNPR, HNRNPU, HNRNPUL1, HNRNPUL2, HOOK1, HPGD, HPRT1, HSBP1, HSP90AA1, HSPA14, HSPA9, HSPD1, HSPE1, HTATSF1, HTT, IARS1, IBTK, ICMT, IDE, IDH2, ILF2, ILF3, IMMT, IMPA2, IMPDH2, IPO5, IPO7, IPO8, IPO9, ISOC1, ITPK1, JPT1, KDM1A, KEAP1, KHDRBS1, KHSRP, KIF11, KIF20B, KIF22, KIF2A, KIF4A, KIFBP, KLHDC3, KNL1, KNTC1, KPNA2, KPNB1, KXD1, LAS1L, LDHA, LDHB, LEO1, LIG1, LMNB1, LMNB2, LNPK, LONP1, LRPPRC, LRRC58, LRRC59, LSM3, LSM4, LSM5, LSM7, LY6D, LYRM2, MACROH2A1, MAD2L1, MAGEF1, MAL2, MAPK9, MAPRE1, MASTL, MAT2A, MAZ, MBD3, MBNL1, MCM2, MCM3, MCM4, MCM5, MCM6, MCM7, MCMBP, MDH1, MEA1, MED4, MELK, METTL26, MFAP1, MFN2, MIS18A, MKI67, MLEC, MLH1, MOCS2, MORC4, MORF4L2, MPHOSPH6, MRPL11, MRPL12, MRPL13, MRPL14, MRPL16, MRPL17, MRPL18, MRPL19, MRPL22, MRPL24, MRPL27, MRPL34, MRPL37, MRPL49, MRPL51, MRPL55, MRPL57, MRPS11, MRPS12, MRPS15, MRPS16, MRPS2, MRPS25, MRPS26, MRPS27, MRPS7, MSH2, MSH6, MTAP, MTCH1, MTCH2, MTHFD1, MYBBP1A, MYBL2, MYH10, MYO19, MYO5C, MZT2A, MZT2B, NAA15, NAA20, NAA38, NAA50, NAE1, NAP1L1, NAP1L4, NASP, NAXE, NCALD, NCAPD2, NCAPD3, NCAPG, NCAPG2, NCAPH, NDC80, NDUFAB1, NDUFAF8, NDUFB1, NDUFB6, NDUFS1, NDUFS2, NDUFS6, NDUFS8, NDUFV1, NELFCD, NELFE, NES, NFATC2IP, NHP2, NIBAN1, NIPA2, NME1, NMRAL1, NOLC1, NONO, NOP56, NOP58, NQO2, NSD1, NSD2, NSUN2, NUBP2, NUCKS1, NUCLEOLIN, NUDC, NUDCD1, NUDT21, NUDT5, NUP107, NUP155, NUP205, NUP50, NUP58, NUP62, NUP88, NUSAP1, NUTF2, OAS3, ODC1, OLA1, OXCT1, PA2G4, PAF1, PAFAH1B3, PAICS, PAQR4, PARK7, PARP1, PCBD1, PCLAF, PCM1, PCNA, PDCD5, PDHA1, PDS5A, PDS5B, PFKL, PFN1, PGK1, PGP, PHB1, PHGDH, PI4K2B, PIH1D1, PIK3R3, PIN1, PKM, PLA2G4A, PLEKHJ1, PLRG1, PNN, PNP, POC1A, POLA1, POLA2, POLD2, POLD3, POLE, POLE3, POLE4, POLR2B, POLR2F, POLR2G, POLR2H, POLR2K, PPIA, PPM1G, PPP1CA, PPP1CC, PPP1R14B, PPP2R1B, PPP2R5D, PPP4C, PPP5C, PRC1, PRDX2, PRDX3, PRKDC, PRKX, PRMT5, PRPF19, PRPF4, PRPF40A, PRPF8, PRPSAP1, PRR11, PRRC2A, PSIP1, PSMA3, PSMA4, PSMA5, PSMA7, PSMB2, PSMB3, PSMB5, PSMB6, PSMB8, PSMC3, PSMC4, PSMD1, PSMD11, PSMD12, PSMD13, PSMD14, PSMD2, PSME2, PSME3, PSMG1, PSMG2, PTBP1, PTBP3, PTCD3, PTGES3, PTMA, PTPN18, PUF60, PXMP4, PYCR2, QSER1, RAB8A, RABL3, RABL6, RACGAP1, RAD1, RAD21, RAD23A, RAD51C, RALY, RAN, RANBP1, RANBP3, RANGAP1, RAP1GDS1, RB1, RBBP4, RBBP7, RBBP8, RBBP9, RBM10, RBM12, RBM17, RBM8A, RBMX, RBX1, RC3H2, RCC1, RCC2, RDX, RECQL, REX1BD, RFC1, RFC2, RFC3, RFC4, RHEB, RIF1, RLIM, RNASEH2A, RNASEH2B, RNASEH2C, RNF168, RNF4, RNPS1, ROCK2, RPA1, RPA2, RPA3, RPL22L1, RPL7L1, RRM1, RRM2, RRP1B, RRP36, RRP7A, RSRC1, RUVBL1, RUVBL2, SAC3D1, SAE1, SAMHD1, SDHA, SDHB, SEC24C, SELENOW, SEPHS1, SERBP1, SERTAD4, SF3A3, SF3B2, SF3B3, SF3B6, SFN, SFPQ, SFXN1, SGTA, SHCBP1, SHMT1, SHMT2, SIGMAR1, SIVA1, SKIC8, SLBP, SLC1A4, SLC25A1, SLC25A11, SLC25A39, SLC25A5, SLC2A4RG, SLFN11, SLFN13, SMARCA5, SMARCC1, SMC1A, SMC2, SMC3, SMC4, SMC6, SMCHD1, SMG5, SMU1, SNRNP200, SNRNP25, SNRPA, SNRPA1, SNRPB, SNRPC, SNRPD1, SNRPD2, SNRPD3, SNRPF, SNRPG, SNX5, SPAG5, SPDL1, SRM, SRP9, SRPK1, SRRT, SRSF1, SRSF2, SSB, SSBP1, SSNA1, SSRP1, SSX2IP, ST6GALNAC4, STARD7, STAT1, STIP1, STMN1, STOML2, SUMO2, SUPT16H, SUZ12, SYNCRIP, TACC3, TAF15, TAF9, TARDBP, TBC1D1, TBCD, TCF19, TCF7, TCOF1, TCP1, TFAM, TFDP1, THEM6, THOC2, THUMPD3, TIMCC, TIMELESS, TIMM10, TIMM13, TIMM17B, TIMM23, TIMM50, TIPRL, TK1, TMED8, TMEM106C, TMEM160, TMEM54, TMEM70, TMEM97, TMPO, TNPO2, TOP2A, TOPBP1, TP53, TPGS2, TPI1, TPM3, TPR, TPX2, TRAP1, TRIM25, TRIM28, TRIM37, TRIOBP, TRIP13, TRMT112, TSEN34, TSR1, TTLL12, TUBA1B, TUBA1C, TUBA4A, TUBB, TUBB4B, TUBG1, TUBGCP2, TXLNA, TXN, TXN2, TYMS, U2AF2, UBA2, UBAC1, UBE2A, UBE2G2, UBE2K, UBE2L3, UBE2M, UBE2N, UBE2T, UBL4A, UBN1, UBR7, UBTF, UCHL5, UFD1, UHRF1, UNG, UQCC2, UQCC3, UQCRC1, UQCRFS1, USP1, USP14, USP39, USP5, UTP11, UTP4, UXT, VAPB, VARS1, VBP1, VDAC1, VDAC3, VKORC1, VMA21, VPS26C, VPS29, WBP11, WDR76, WRNIP1, XPO1, XPO6, XPO7, XRCC1, XRCC5, XRCC6, YEATS4, YTHDC2, YWHAQ, ZC3H18, ZNF207, ZNF367, ZWINT
Column: pnas.2121720119.sd06.xlsx-Cycling_Lactocytes-Supplemental_Dataset_6

Genes (1245): AARS1, AATF, ABCD4, ABCF1, ABHD11, ABHD3, ABHD5, ABI1, ABR, ABTB2, ACAP2, ACBD3, ACBD5, ACER3, ACLY, ACO1, ACO2, ACSL3, ACSL4, ACSS2, ACTB, ACTG1, ACTR1B, ACVR1B, ADAM10, ADAM17, ADAM9, ADAMTS1, ADCY3, ADGRF1, ADIPOR2, ADRB2, AFDN, AFG3L2, AFTPH, AGAP1, AGO2, AHCY, AHCYL1, AHNAK, AK2, AK4, AK5, AKAP13, AKAP6, AKIRIN2, AKR1A1, AKR7A2, AKT1, ALCAM, ALDH1A3, ALDH9A1, ALG5, AMOT, AMOTL2, ANAPC11, ANKH, ANKLE2, ANKRD27, ANP32B, ANP32E, ANXA11, ANXA2, ANXA6, AP1AR, AP2M1, AP2S1, APBB2, APEH, APLP2, APP, APPL2, APRT, ARF4, ARFGEF1, ARFGEF2, ARHGAP17, ARHGAP18, ARHGAP32, ARHGAP45, ARHGAP5, ARL6IP1, ARL8B, ARPC1B, ARPC4, ARPC5L, ARRB1, ARRDC1, ARRDC3, ASCC2, ASCC3, ATP11B, ATP13A3, ATP1A1, ATP2A2, ATP2C1, ATP2C2, ATP5F1A, ATP5F1C, ATP5MC3, ATP5PB, ATP6AP1, ATP6V1A, ATP6V1F, ATP6V1G1, ATP8B1, ATR, ATXN7L3, AZGP1, B4GALT1, BAZ1A, BCAT2, BCKDK, BCL2L1, BEND7, BIRC3, BRD9, BRINP1, BRK1, BRWD1, BSDC1, BST2, BTF3, BTG2, BTG3, BZW1, C12orf57, C14orf119, C19orf12, C1GALT1, C1orf35, C5orf24, C9orf78, CA12, CA6, CADM1, CADPS2, CALCOCO2, CALM1, CALM2, CALM3, CAMSAP1, CAMSAP2, CANT1, CANX, CAP1, CAPZB, CASC3, CASP6, CAST, CAT, CBS, CBX1, CC2D1A, CCDC47, CCDC50, CCNC, CCNG1, CCNT2, CCNYL1, CCSAP, CD14, CD151, CD36, CD58, CD59, CD63, CD74, CD81, CDC27, CDC42BPB, CDC42SE1, CDC42SE2, CDC50B, CDC7, CDCP1, CDH1, CDK5RAP3, CDK9, CDKN1B, CDR2, CDV3, CDYL, CEACAM1, CEBPG, CEBPZ, CELF1, CENPU, CEP250, CEP41, CES3, CFDP1, CFL1, CGN, CGNL1, CHCHD1, CHCHD10, CHD3, CHD4, CHI3L1, CHMP1A, CHMP4B, CHMP4C, CHPT1, CHRDL2, CHURC1, CISH, CITED2, CITED4, CKAP4, CLDN8, CLINT1, CLIP1, CLK2, CLMN, CLTA, CMPK1, CNBP, CNDP2, CNN2, CNP, COA3, COASY, COMMD2, COMMD7, COMT, COPE, COPS2, COQ9, COX6B1, COX7A2L, COXFA4, CPD, CPEB2, CPSF1, CPTP, CRACR2B, CRB3, CREB1, CREB3, CREB3L1, CRIM1, CRYL1, CSDE1, CSE1L, CSNK1A1, CSNK1G2, CSNK2B, CSRP1, CST3, CTBS, CTNNA1, CTNND1, CTSA, CUEDC1, CUL1, CUL7, CUX1, CXADR, CXCL2, CYB561D2, CYB5A, CYC1, CYLD, CYTH1, DAAM1, DAP, DAPK2, DAPP1, DBI, DBT, DCAF12, DCAF7, DCXR, DDAH1, DDHD2, DDIT4, DDX17, DDX21, DDX23, DDX24, DDX27, DDX3X, DDX42, DDX54, DEAF1, DEK, DENND6A, DHCR24, DHCR7, DHRS3, DHRS7, DHX16, DHX30, DHX40, DIAPH1, DIAPH3, DIP2A, DIP2B, DIPK1A, DLG3, DLG5, DMD, DNAJB2, DNAJB9, DNPEP, DNPH1, DPP7, DPP8, DPYSL3, DSC2, DSG2, DSP, DUSP1, DUSP10, DUSP23, DUSP5, DUT, DYNC1H1, DYNC1LI2, DYNC2I2, DYNLL1, DYNLL2, DYRK2, DYRK3, ECE1, ECH1, ECHS1, ECPAS, EFHD1, EGFR, EHD1, EHD4, EIF1, EIF2D, EIF3A, EIF3E, EIF3F, EIF3G, EIF3K, EIF4EBP1, EIF4G1, EIF4G2, EIF5, EIF5B, ELAVL1, ELF5, ELK4, ELMO3, ELP3, EMC10, EMP1, ENPP4, ENTREP1, EPB41, EPB41L1, EPB41L4B, EPCAM, EPHA2, EPHA7, EPS15, ERBB3, ERCC1, ERGIC3, ERLIN1, ERN1, ERO1A, ESD, ESYT2, ETFB, ETS2, ETV3, EVA1B, EXOSC4, EZH2, EZR, F2RL1, FAM111A, FAM114A1, FAM120A, FAM120B, FAM20A, FAM53C, FARSA, FAXDC2, FBP1, FBXO32, FBXO7, FBXO9, FBXW5, FDPS, FHIP2B, FHOD1, FIS1, FKBP1A, FKBP4, FLII, FLOT1, FMNL2, FMR1, FOS, FSTL1, FTH1, FUCA1, FYRD1, FYTTD1, G3BP2, GAB1, GABARAP, GABARAPL1, GALNT2, GAPDH, GATA3, GATD3, GBP2, GCC2, GCLM, GFPT1, GFUS, GGCT, GGNBP2, GGT6, GIT2, GLB1, GLG1, GLIPR2, GLRX, GLUL, GMDS, GMPPA, GNA13, GNA15, GNAI2, GNAI3, GNB2, GNL2, GOLGA2, GOLGA3, GOLGA4, GOLGA5, GOLGB1, GPAA1, GPI, GPNMB, GPRC5A, GPRC5B, GPS1, GRAMD1A, GRAMD2B, GRHPR, GRINA, GSN, GSPT1, GSTK1, GUCY1A1, GUK1, H2AZ1, HADH, HADHB, HAPLN3, HBEGF, HDAC1, HDHD3, HDHD5, HEBP1, HEBP2, HECA, HECTD1, HERC1, HERC4, HERPUD1, HES1, HEXIM1, HIBADH, HIBCH, HIGD2A, HIP1, HIP1R, HIPK3, HK2, HLF, HMGA1, HMGN2, HMGN3, HNRNPA2B1, HNRNPAB, HNRNPDL, HNRNPH3, HNRNPK, HNRNPM, HNRNPU, HOMER2, HPS1, HPS5, HSBP1, HSD17B2, HSP90AB1, HSP90B1, HSPA5, HSPA9, HUWE1, HYOU1, IDH1, IDH3G, IFI30, IFITM3, IFNAR1, IFNGR1, IFRD2, IFT57, IGF1R, IK, IKZF2, IL1R1, IL33, IL6R, IL7R, ILF2, ILK, INSR, IP6K2, IPO7, IQGAP1, IQGAP2, IRAK4, IRF6, IRS1, IRX1, IRX3, IRX5, ITCH, ITGA2, ITGAV, ITGB1, ITGB5, ITPR1, ITPRID2, ITSN2, IVD, JADE1, JMJD4, JOSD1, JUNB, JUP, KAZN, KCNK1, KCNK6, KCNQ1, KCTD14, KDM3A, KDM7A, KDSR, KIAA1217, KIF13B, KIF1B, KIF1C, KIF21A, KLF4, KLHL9, KLK6, KMT2A, KPNA2, KPNA4, KRT15, KRT8, KTN1, KXD1, LAMB3, LAMTOR1, LARGE2, LARP4B, LDHA, LDOC1, LGALS3, LGALS3BP, LGALS8, LHFPL2, LIFR, LIMA1, LIMCH1, LIPH, LMTK2, LONP2, LPGAT1, LPIN1, LRAT, LRIF1, LRRC41, LRRC58, LRRC8B, LRRFIP1, LRRFIP2, LSM4, LSM7, LSR, LSS, LTBR, LY6E, LYZ, MACF1, MAFF, MAGED1, MAGI3, MAN2C1, MANF, MAP2K2, MAP2K3, MAP3K20, MAP3K21, MAP4, MAP4K4, MAP7, MAP7D1, MAPK13, MAPKAPK2, MAPRE2, MARK3, MATR3, MAZ, MBD2, MCFD2, MCM3AP, MCM4, MCMBP, MCUR1, MDGA2, MDH1, MEGF9, MEST, MET, MEX3C, MFHAS1, MFN2, MGAT1, MGST2, MICAL3, MICU1, MIEN1, MIIP, MIMS2, MINDY2, MLF2, MLX, MMADHC, MORF4L2, MPHOSPH10, MPV17, MRPL3, MRPL34, MRPL9, MRPS15, MRPS18A, MRPS35, MRPS7, MRRF, MSH6, MSI2, MSN, MTA1, MTHFD2L, MTM1, MTMR10, MTUS1, MUC4, MVD, MVK, MVP, MXI1, MYH14, MYH9, MYO10, MYO18A, MYO1E, MYO5B, MYO6, MZT2B, N4BP2L1, NAALADL2, NAGK, NAGLU, NASP, NAXE, NBL1, NCALD, NDRG1, NDRG2, NDUFA11, NDUFA6, NDUFB6, NDUFS2, NDUFS7, NDUFS8, NDUFV1, NEDD4L, NET1, NFE2L1, NFXL1, NFYC, NIBAN2, NIPA1, NIPBL, NISCH, NKIRAS2, NLRC5, NME1, NOA1, NOL4L, NOP56, NOSTRIN, NOTCH2, NPAS2, NPDC1, NPEPPS, NPNT, NR3C2, NRBP1, NRCAM, NSMCE1, NT5C3A, NTRK2, NUB1, NUCLEOLIN, NUDT3, NUPR1, OCLN, ODAM, OFD1, OLAH, OPTN, ORAI1, ORMDL2, OSBP, OSBPL10, OSBPL9, OSTC, OXA1L, OXSR1, PADI2, PAF1, PAFAH2, PALS1, PANK3, PAPSS1, PARD3, PARD6B, PARP4, PATJ, PBX1, PBXIP1, PCCA, PCDH1, PCGF3, PCMT1, PCSK6, PDCD2, PDGFC, PDHB, PEA15, PERP, PFDN2, PGK1, PGLS, PGM1, PHACTR4, PHB2, PHC2, PHLDA1, PIGA, PIGR, PIK3CB, PIK3R3, PIM1, PISD, PITPNB, PITPNC1, PJA2, PKN3, PLAAT3, PLIN3, PLOD1, PLPBP, PLPP2, PLPP3, PLXNA2, PNPLA8, POLG, POLR2E, POLR2L, PPA2, PPFIBP2, PPIA, PPL, PPM1G, PPP1CA, PPP1R14B, PPP1R1B, PPP1R3B, PPP2R3A, PPTC7, PRDX2, PRDX3, PRDX4, PREB, PREPL, PRKAA2, PRKAB1, PRKACB, PRKDC, PRKX, PRMT2IP, PRNP, PRRC1, PRRC2C, PSEN1, PSMA5, PSMB3, PSMB4, PSMB5, PSME3IP1, PSME4, PSMG1, PTAR1, PTCD3, PTGFRN, PTK2, PTMA, PTOV1, PTP4A2, PTPA, PTPN1, PTPRK, PTTG1IP, PURA, PUSL1, PWWP2A, PXDC1, PYCR1, PYGB, PYURF, RAB11FIP1, RAB11FIP5, RAB15, RAB17, RAB1B, RAB21, RAB25, RAB3D, RAB3IP, RAB5A, RAB8B, RABGGTB, RABL6, RAD23B, RALGDS, RANBP2, RAPGEF2, RASAL2, RASEF, RASSF2, RASSF6, RB1CC1, RBBP7, RBM26, RBM47, RBM6, RCHY1, RDH11, REEP3, RELB, RELCH, REPIN1, REPS2, RET, RETSAT, REX1BD, RFK, RGL2, RHOBTB3, RHOT2, RIPK1, RND3, RNF144B, RNF152, RNF168, RNF19B, RNF2, RNF220, RNF24, RNPEP, ROR1, RORA, RPL10A, RPL15, RPL18A, RPL23A, RPL36AL, RPL7A, RPS11, RPS2, RPS27, RPS3, RPS4X, RPS5, RPSA, RRAGA, RRAGC, RREB1, RRP12, RSAD1, RSU1, RTN3, RTN4, RTRAF, RUSF1, RYBP, RYK, S100A10, S100A14, SAFB, SAFB2, SAMD4B, SAMHD1, SARAF, SART1, SAT1, SAT2, SBDS, SBNO1, SC5D, SCAF11, SCAND1, SCAPER, SCARB1, SCFD1, SCOC, SCPEP1, SDC4, SDCBP2, SDF4, SDHB, SDR39U1, SEC14L1, SEC63, SELENBP1, SELENOH, SELENOK, SELENOM, SELENOS, SEMA4B, SERINC1, SERTAD2, SERTAD4, SESN2, SESTD1, SET, SETD3, SF3A3, SF3B2, SF3B5, SFN, SFRP1, SFT2D1, SGMS1, SH2D4A, SHARPIN, SHISA5, SIGMAR1, SIL1, SIRPA, SIRT1, SIRT2, SLBP, SLC12A2, SLC15A2, SLC16A1, SLC1A2, SLC1A5, SLC20A2, SLC25A1, SLC25A13, SLC25A36, SLC25A39, SLC25A4, SLC25A46, SLC25A6, SLC2A9, SLC35A2, SLC35A3, SLC35C1, SLC35H1, SLC37A1, SLC38A1, SLC38A2, SLC39A7, SLC44A2, SLC46A3, SLC50A1, SLC5A1, SLC71A1, SLC7A1, SLCO4A1, SLFN5, SLK, SLMAP, SMARCA2, SMARCC1, SMARCD2, SMARCD3, SMC1A, SMIM7, SMURF1, SNAP47, SNRNP70, SNRPB, SNRPC, SNX17, SNX5, SNX9, SOCS5, SOCS6, SORBS2, SORT1, SOX9, SP100, SPAG9, SPART, SPATS2L, SPEN, SPIRE1, SPTAN1, SPTBN1, SPTY2D1, SRA1, SRD5A3, SREBF1, SREK1IP1, SRF, SRGAP1, SRP54, SRPRA, SRRT, SRSF4, SRSF5, SSH3, SSR4, STAP2, STAT1, STAT5A, STAT5B, STAU1, STEAP4, STIM2, STK17A, STK24, STK25, STK40, STON2, STRBP, STX5, STX6, SUB1, SUCO, SUPT5H, SUSD6, SVIL, SVIP, SWT1, SYF2, SYNE2, SYTL1, SYTL2, SYTL4, TACC2, TACSTD2, TAF10, TAF15, TAF7, TAOK3, TARDBP, TBC1D1, TBC1D15, TBC1D24, TBC1D4, TBK1, TC2N, TCF7, TCIRG1, TCN1, TCP11L2, TDP2, TDRD3, TEAD1, TENT2, TENT5A, TEP1, TERF2IP, TES, TFAP2C, TFG, TFIP11, TGFA, THEM6, THRAP3, THRSP, TIA1, TIMM13, TIMM23, TJP1, TJP2, TK2, TLE1, TLK1, TLN1, TLNRD1, TLR2, TM9SF3, TMED3, TMED5, TMEM134, TMEM147, TMEM167A, TMEM168, TMEM171, TMEM179B, TMEM18, TMEM203, TMEM219, TMEM245, TMEM259, TMEM33, TMEM87B, TMF1, TMOD1, TMOD3, TMPRSS2, TMX3, TNFRSF10A, TNFRSF11A, TNFRSF14, TNFSF10, TNKS2, TNS2, TOM1, TOM1L1, TOR1AIP1, TOR1AIP2, TOX4, TP53BP2, TP53I3, TPBG, TPD52L2, TPM3, TPR, TRIM13, TRIM22, TRIM38, TRIM44, TRIP10, TRIP12, TRIP6, TRPS1, TSC22D1, TSC22D4, TSPAN3, TSPO, TST, TTC9, TUBA1C, TUBB6, TUFM, TUG1, TXN2, TXNDC15, TXNDC17, TXNRD1, UACA, UBA3, UBE2F, UBE2H, UBE2L3, UBE2W, UBE2Z, UBN2, UBR2, UBR4, UBR5, UGP2, UHMK1, UNC13B, UQCRC1, UQCRC2, UQCRFS1, URGCP, USF3, USP1, USP12, USP7, USP9X, VAMP8, VAT1, VAV3, VCP, VEGFB, VMP1, VPS13D, VPS25, VPS26B, VPS28, VPS53, VWA1, WASHC4, WDR45, WDR6, WIPI1, WNK1, XPC, XRCC6, XRN2, YAP1, YES1, YIF1A, YIPF3, YME1L1, YPEL2, YWHAE, YWHAG, YWHAH, ZBTB38, ZBTB44, ZDHHC14, ZFAND5, ZFP36, ZFP36L1, ZKSCAN1, ZMIZ2, ZNF22, ZNF274, ZNF280D, ZNF467, ZNF518A, ZNF641, ZNF644, ZNF710, ZNF91, ZYX
Column: pnas.2121720119.sd07.xlsx-LC1-Supplemental_Datset_7A

Genes (1333): AASDHPPT, ABCE1, ABCG2, ABHD5, ABLIM1, ABRACL, ACACA, ACACB, ACAD9, ACADM, ACO1, ACO2, ACSL1, ACSL3, ACSL4, ACSS1, ACTG1, ACTN1, ACTR10, ACTR1A, ACYP2, ADAM10, ADAM15, ADH5, ADI1, ADIPOR1, ADIPOR2, ADK, ADSL, AFDN, AFF1, AFG3L2, AFTPH, AGFG1, AGL, AGO1, AGPAT3, AHCY, AIF1L, AIG1, AK3, AK4, AKAP13, AKAP6, AKR1C3, AKR7A2, ALDH1A1, ALDH1A3, ALDH1L1, ALDH3A2, ALKBH5, ALKBH7, AMOT, AMOTL1, ANAPC11, ANKH, ANKIB1, ANO10, ANXA2, ANXA4, ANXA5, AP1G1, AP2M1, AP2S1, AP3B1, AP3M1, AP3S1, APBB2, APOBR, APP, APPL2, APRT, ARF1, ARFGEF1, ARFGEF2, ARHGAP10, ARHGAP18, ARHGEF26, ARHGEF37, ARHGEF7, ARHGEF9, ARL2, ARL4A, ARMCX3, ARPC1B, ARPC4, ARPC5, ARPC5L, ARRDC3, ASCC3, ATF6, ATIC, ATL1, ATM, ATP13A2, ATP13A4, ATP1A1, ATP2C1, ATP2C2, ATP5F1A, ATP5F1B, ATP5F1C, ATP5MC1, ATP5MC3, ATP5PB, ATP5PO, ATP6V1B2, ATP6V1F, ATP8B1, ATXN10, ATXN7L3B, AZGP1, BACE1, BAG1, BAG5, BAZ2A, BBX, BCAT2, BCKDHB, BCKDK, BCLAF1, BCR, BEX3, BHLHE40, BIN1, BLTP1, BLTP2, BNIP3, BNIP3L, BORCS7, BRI3, BRK1, BRPF3, BSDC1, BSPRY, BST2, BTF3, BTG1, BTG3, BTN1A1, BTN3A2, C19orf53, C1GALT1, C1RL, C1orf122, C2CD2, C3, C4BPA, C6orf120, C6orf89, C9orf78, CA2, CA6, CAB39, CAB39L, CACNA2D1, CADM1, CADPS2, CALB2, CALCOCO1, CAMLG, CAMTA1, CANT1, CAPG, CAPN2, CAPNS1, CAPZA1, CARMIL1, CARNMT1, CARS1, CASP4, CASP6, CAT, CCDC125, CCDC90B, CCDC91, CCL28, CCNC, CCND3, CCNG1, CCNH, CCNI, CCSER2, CCT2, CCT6A, CCT7, CD151, CD46, CD47, CD55, CD59, CD74, CD81, CDC16, CDC34, CDC42BPB, CDC42EP4, CDC42SE2, CDIPT, CDK5RAP3, CEACAM1, CEP104, CEP41, CES3, CFL1, CFLAR, CGGBP1, CGNL1, CHCHD2, CHCHD7, CHD1L, CHD3, CHI3L1, CHMP1A, CHMP2A, CHMP3, CHMP4B, CHPF, CHRDL2, CIAO2B, CIDEA, CILK1, CITED2, CLCN3, CLINT1, CLNS1A, CLOCK, CLPTM1, CLTA, CLU, CMTM4, CNDP2, CNN2, CNOT8, CNP, COA3, COA4, COG4, COL4A2, COLEC12, COMMD1, COMMD2, COMMD7, COMT, COPE, COPRS, COQ4, CORIN, COX4I1, COX6B1, COX7A2L, COXFA4, CPD, CPNE1, CPSF2, CRABP1, CRACR2B, CRCP, CREB3L1, CREBL2, CRYAB, CS, CSF2RA, CSN1S1, CSNK2A2, CSNK2B, CSRP1, CST3, CSTB, CTIF, CTNND1, CTSA, CTSC, CTSD, CUEDC2, CUL4A, CUTA, CUX1, CYB561D2, CYB5A, CYLD, CYRIA, DAB2, DAP, DARS1, DBI, DCAF11, DCTD, DCTN2, DCX, DDHD2, DDIT4, DDRGK1, DDX23, DDX24, DDX3X, DDX49, DDX6, DDX60L, DEK, DENND3, DESI1, DHCR24, DHCR7, DIAPH3, DLG3, DMAC1, DNAJB1, DNAJB2, DNAJB6, DNAJB9, DNAJC4, DNAJC5, DNPEP, DPP7, DPY30, DPYSL3, DRAP1, DSC2, DST, DSTYK, DUSP23, DUT, DYNLL1, DYNLL2, DYNLT1, DYNLT3, ECE1, ECHS1, EEF1AKMT3, EEF1B2, EEF2, EEF2K, EFCAB14, EFHD1, EFNB2, EFR3A, EGF, EGLN1, EHD4, EHF, EID1, EIF2B4, EIF2D, EIF3D, EIF3E, EIF3F, EIF3G, EIF3H, EIF3K, EIF3M, EIF4A1, EIF4A2, EIF4EBP1, EIF4G1, EIF4G2, EIF5, ELAVL1, ELF1, ELK4, ELL2, ELOA, EMC10, ENAH, ENO1, ENPP4, ENTPD3, ENTPD6, EPB41, EPB41L1, EPB41L5, EPHA7, EPS15, ERBB2, ERBB3, ERCC1, ERGIC1, ERGIC3, ERO1A, ESD, ESR1, ESYT2, ETHE1, EVA1B, EXTL1, FAM114A1, FAM234B, FBH1, FBL, FBP1, FBXO7, FBXW5, FCHO2, FGFR1, FGGY, FIBP, FIS1, FKBP3, FKBP4, FKBP5, FNBP1, FOXN3, FTH1, FTO, FUCA1, FXR1, FXYD3, G0S2, G3BP2, GABARAP, GABARAPL1, GABRP, GAK, GALNT1, GAPDH, GATA3, GATAD2A, GATD3, GCC2, GCHFR, GCLC, GCLM, GCN1, GCNT1, GCNT2, GDE1, GFPT1, GFUS, GGA2, GGNBP2, GGT1, GGT6, GIGYF2, GIPC1, GJB1, GK5, GLB1, GLS, GLUL, GLYR1, GMDS, GMPPA, GMPR2, GNAI2, GNAQ, GNB2, GNB4, GNG5, GNL3, GNPNAT1, GOLGA3, GOLGA5, GOLM1, GOPC, GPAA1, GPAT4, GPBP1, GPBP1L1, GPHN, GPI, GPNMB, GPR107, GPRC5B, GPT, GRAMD2B, GRB2, GRHL1, GRHPR, GRINA, GRN, GSN, GSTA4, GSTZ1, GTF2A2, GUK1, H1-2, H2AC6, H2AZ1, H2BC12, HADH, HADHA, HADHB, HAPLN3, HDAC1, HDAC2, HEATR5A, HIBADH, HIBCH, HIGD2A, HIP1, HLF, HMG20B, HMGCL, HMGCR, HMGCS1, HMGN2, HMGN3, HNRNPA2B1, HNRNPA3, HNRNPH3, HNRNPK, HOOK2, HOOK3, HPGD, HPS1, HPS5, HSBP1, HSBP1L1, HSD17B10, HSD17B4, HUWE1, ICMT, IDH3B, IDH3G, IDI1, IFI30, IFITM3, IFNAR1, IFT57, IGBP1, IL1R1, IL4R, IL7R, ILK, IMMP2L, IMP3, INTS10, IPO5, IQGAP2, IRAK1, IRAK4, IRF2BP2, IRS1, IRX1, IRX2, ISG20, ITGA6, ITM2A, ITPK1, ITSN2, IVNS1ABP, JAK1, KAT7, KCNK1, KCTD14, KCTD20, KDELR1, KDM5B, KEAP1, KHDRBS1, KIAA0319L, KIF13B, KIF1B, KIF1C, KIF5B, KLF15, KLF9, KLHDC2, KLHDC3, KLHL2, KMT5B, KPNA1, KRT15, KRT18, KRT19, LAMA3, LAMB3, LAMP2, LAMTOR5, LAP3, LAPTM4B, LARP4B, LARS1, LCMT1, LDHA, LDHB, LETMD1, LGALS3, LGALS3BP, LGMN, LGR4, LHFPL2, LIMS1, LITAF, LLGL2, LMAN1, LNPEP, LPGAT1, LPIN1, LPIN2, LPO, LPP, LRATD2, LRG1, LRP10, LRP2, LRRC26, LRRC47, LSM3, LSM7, LTA4H, LTBR, LY6D, LY6E, LYPLAL1, LYZ, M6PR, MACROH2A1, MAGI1, MAL2, MAML3, MAN2A1, MAN2B2, MAP1LC3B, MAP2K2, MAP3K13, MAPK13, MAPK14, MAPKAP1, MAPKAPK2, MARCKSL1, MAT2B, MBNL2, MBP, MBTPS1, MCCC2, MCFD2, MCL1, MCTS1, MCUR1, MDH1, MDM2, ME2, MEAF6, MED24, MESD, MEST, METTL9, MFGE8, MFSD12, MFSD6, MICOS13, MID2, MIIP, MIMS2, MLEC, MLF2, MLST8, MMADHC, MOCS2, MORC4, MPC2, MPV17, MRFAP1, MRPL12, MRPL17, MRPL21, MRPL37, MRPL40, MRPL45, MRPS11, MRPS21, MRPS27, MRPS35, MRPS6, MSI2, MSL1, MSMO1, MSRB2, MTCH2, MTUS1, MVD, MVP, MXD4, MYL6, MYO10, MZT2A, MZT2B, NAALADL2, NAGK, NANS, NAP1L1, NAP1L4, NASP, NBAS, NCALD, NCBP2, NCOA1, NCOA2, NCOA4, NDFIP1, NDRG1, NDRG2, NDST1, NDUFA12, NDUFA13, NDUFA8, NDUFA9, NDUFB5, NDUFB6, NDUFC2, NDUFS2, NDUFS7, NDUFS8, NDUFV1, NEBL, NEDD9, NEU1, NFE2L1, NFIB, NFIC, NFKBIA, NHERF2, NIPSNAP1, NKIRAS2, NMT1, NOB1, NOP10, NOSTRIN, NOTCH2, NPDC1, NPEPPS, NPM1, NR1D2, NRBP1, NREP, NRIP1, NSA2, NSDHL, NSMCE1, NT5C3B, NTN4, NTRK2, NUBP2, NUCB1, NUCB2, NUDCD1, NUDCD3, NUDT5, NUMB, NUPR1, ODC1, OGA, OGFRL1, OLA1, OPA1, ORAI1, ORMDL3, OSBPL10, OSBPL8, OSBPL9, OSMR, OSTC, OSTF1, OTUB1, OXA1L, OXCT1, PABPC1, PACS2, PACSIN2, PADI2, PAFAH1B1, PAICS, PAIP2B, PALS1, PANK3, PAPSS1, PARVA, PBRM1, PBX1, PBXIP1, PCBP1, PCBP2, PCP4L1, PCSK6, PDAP1, PDCD6, PDE4B, PDE4DIP, PDHB, PDLIM5, PEF1, PELI1, PER2, PFKP, PGK1, PGLS, PGM1, PGRMC2, PHACTR2, PHB2, PHF20, PHGDH, PHKB, PHLDA1, PHPT1, PHTF2, PIEZO1, PIK3C2A, PIK3R1, PITHD1, PITPNA, PITRM1, PLA2G12A, PLA2R1, PLAAT3, PLD3, PLEKHG3, PLEKHJ1, PLIN2, PLIN3, PLOD1, PLPBP, PLPP2, PLXDC2, PLXNB2, PNPLA6, POLR1D, POLR2E, POLR2G, POLR2L, PPA2, PPARA, PPIC, PPIP5K2, PPM1B, PPM1G, PPP1CA, PPP1CB, PPP1CC, PPP1R14B, PPP1R16A, PPP1R1A, PPP1R1B, PPP1R2, PPP2R1A, PPP2R3A, PPP2R5E, PPP4C, PRDX2, PRDX3, PRDX4, PRDX5, PRELID1, PRKAA2, PRKACB, PRKAR2B, PRKCI, PRLR, PRPF19, PRPSAP1, PSMA5, PSMA7, PSMB3, PSMB4, PSMB5, PSMC5, PSMD12, PSMD5, PSMD8, PSMG2, PTEN, PTK2, PTOV1, PTPN14, PTPN9, PTPRA, PTPRF, PTPRK, PTRHD1, PUM2, PXN, PYCARD, PYGB, PYGL, PYROXD2, PYURF, QDPR, QRSL1, R3HDM4, RAB11FIP1, RAB11FIP5, RAB15, RAB25, RAB29, RAB3D, RAB3GAP1, RAB3GAP2, RAB3IP, RAB4A, RAB8A, RABAC1, RAC1, RACK1, RAD21, RALB, RALGAPB, RALGDS, RAN, RAP2A, RAPGEF1, RAPGEF2, RASAL2, RASEF, RASSF2, RB1CC1, RBBP7, RBCK1, RBFOX2, RBIS, RBL2, RBM39, RBX1, RCAN3, RCC2, RDH11, REEP3, RELA, REPS2, RER1, RERE, RETREG1, RETSAT, REXO2, RHOB, RHOBTB3, RHOC, RIN2, RIOX2, RIPK1, RLIM, RMDN3, RNF11, RNF115, RNF130, RNF141, RNF145, RNF152, RNF6, RNF7, RNH1, ROPN1, RORA, RPL10, RPL10A, RPL13A, RPL14, RPL15, RPL18, RPL18A, RPL23A, RPL28, RPL29, RPL4, RPL5, RPL6, RPL7A, RPL8, RPL9, RPLP0, RPN2, RPS11, RPS12, RPS13, RPS14, RPS16, RPS19, RPS2, RPS23, RPS3, RPS4X, RPS5, RPS6, RPS7, RPS9, RPSA, RRAGD, RRBP1, RRP1B, RTN3, RTN4, RTRAF, RWDD1, RXRA, RYK, S100A9, S100B, SACK1F, SACK1H, SACM1L, SAFB, SAR1A, SARAF, SAT2, SAV1, SBDS, SCAMP1, SCAND1, SCARA3, SCARB1, SCNN1B, SCPEP1, SCRN2, SDC2, SEC31A, SEC61B, SEC63, SECISBP2, SECISBP2L, SELENBP1, SELENOS, SELENOT, SELENOW, SERINC2, SESN2, SETD3, SF3B5, SF3B6, SFRP1, SFXN1, SGK1, SGMS1, SGPL1, SH3BGRL, SH3BGRL3, SH3BP4, SIGMAR1, SIL1, SIRT2, SKAP2, SKIC8, SLAIN2, SLC11A2, SLC12A2, SLC16A1, SLC16A4, SLC17A5, SLC1A2, SLC1A5, SLC25A11, SLC25A3, SLC25A39, SLC25A46, SLC25A6, SLC30A2, SLC35A3, SLC35B3, SLC35E1, SLC38A1, SLC38A2, SLC38A3, SLC39A12, SLC39A14, SLC39A6, SLC39A7, SLC39A8, SLC39A9, SLC41A1, SLC46A3, SLC52A2, SLC5A5, SLC6A14, SLC7A2, SLC7A8, SLFN13, SLFN5, SLMAP, SLTM, SMAD9, SMAP1, SMARCA2, SMARCD3, SMARCE1, SMC4, SMDT1, SMIM14, SMIM19, SMIM30, SNAP23, SNRPB, SNRPC, SNU13, SNX17, SNX19, SNX2, SNX3, SNX30, SNX6, SNX8, SOD1, SORL1, SORT1, SOX9, SPART, SPATS2L, SPG21, SPRYD4, SPTAN1, SPTLC2, SPTY2D1, SQLE, SQOR, SQSTM1, SRD5A3, SREBF1, SREBF2, SRGAP1, SRI, SRPRA, SRPRB, SRSF4, SRSF5, SSBP1, SSR2, SSR4, SSU72, ST13, ST14, STAC2, STAP2, STARD7, STAT3, STEAP4, STIM2, STK3, STK40, STOML2, STRADB, STT3B, STX3, STX5, STXBP1, SUCO, SUMF2, SUMO2, SUN2, SUPT5H, SURF6, SUSD6, SUZ12, SVIP, SYAP1, SYK, SYNJ2, SYPL1, SYTL1, TACSTD2, TADA2B, TAF10, TAF7, TAF9, TAGLN2, TAOK3, TAPBPL, TAX1BP1, TBC1D14, TBC1D24, TBC1D8, TBC1D9, TBC1D9B, TBL1XR1, TC2N, TCF7, TCN1, TCTA, TDP2, TDRD3, TDRKH, TENT5C, TERF2IP, TEX2, TFG, TGFBR3, TGOLN2, THADA, THRA, THRAP3, THRB, TIMM13, TIMM23, TIMM8B, TIMP4, TIPRL, TJP1, TJP2, TK2, TKT, TLE1, TLN2, TLR2, TLR4, TMC5, TMEM106B, TMEM109, TMEM134, TMEM147, TMEM168, TMEM18, TMEM245, TMEM87A, TMEM9B, TMPRSS2, TMSB4X, TMT1A, TNC, TNFRSF11B, TNIP1, TNKS2, TNPO3, TNRC6B, TOR1AIP1, TOR1AIP2, TP53I3, TPCN1, TPD52, TPD52L1, TPI1, TPM1, TPM4, TPT1, TRA2B, TRAK1, TRAPPC2L, TRAPPC3, TRIM2, TRIM28, TRIM44, TRIP6, TRPS1, TSC22D3, TSN, TSPAN12, TSPAN13, TSPAN3, TSPAN33, TSPO, TTC1, TTC39B, TUBA1C, TUBB, TULP4, TXN, TXNIP, TXNRD1, UAP1, UBA1, UBA52, UBALD2, UBB, UBE2B, UBE2D2, UBE2E3, UBE2H, UBE2I, UBE2J1, UBE2J2, UBE2L3, UBE2L6, UBE2R2, UBE3C, UBE4A, UBL3, UBLCP1, UBN1, UBP1, UBR3, UBR4, UBXN6, UCK2, UGP2, UNC13B, UQCRC1, UQCRC2, UQCRFS1, UQCRH, USP10, USP24, USP25, USP53, USP54, USP9X, VAMP3, VAMP8, VAV3, VDAC2, VDAC3, VDR, VEGFA, VGLL4, VPS13C, VPS25, VPS28, VPS35, VPS51, VTI1B, VWA1, VWA5A, VWA8, WARS1, WASF2, WASL, WBP1L, WDR1, WDR45, WDR6, WDR82, WDR83OS, WNK1, WRNIP1, WTAP, WWC1, XDH, XPC, XPNPEP1, YIF1A, YIPF6, YPEL3, YWHAH, YWHAQ, YWHAZ, ZBED11, ZBTB38, ZBTB7A, ZBTB7B, ZDHHC5, ZFYVE9, ZHX1, ZMAT2, ZMYND8, ZNF106, ZNF207, ZNF622, ZNF91
Column: pnas.2121720119.sd07.xlsx-Secretory-Supplemental_Datset_7B

Paper: PMC9169737 (part 2 of 4)
